Source: Rummagene, which extracts columns of genes from supplementary tables. Genes are given as human symbols even where the study used another organism, and not in the table's order.

Genes (6): F3, F5, F7, ATP5PF, F2, F8
Column: pgph.0000717.s003.docx-0-Unnamed_0
Caption: Factor correlation matrix.(DOCX)  Click here for additional data file

Paper: PMC10021292
